Paper: PMC11235167
Source: Rummagene, which extracts columns of genes from supplementary tables. Genes are given as human symbols even where the study used another organism, and not in the table's order.

Column: sciadv.adl4913_sm.pdf-5-s_genes
Genes (36): ATAD2, BLM, CCNE2, CDC45, CDC6, CDCA7, CENPU, DSCC1, DTL, EXO1, FEN1, GINS2, GMNN, HELLS, MCM2, MCM4, MCM5, MCM6, MSH2, NASP, PCNA, POLD3, PRIM1, RAD51, RAD51AP1, RFC2, RPA2, RRM1, RRM2, SLBP, TIPIN, TYMS, UBR7, UHRF1, UNG, WDR76

Column: sciadv.adl4913_sm.pdf-5-g2m_genes
Genes (36): ANP32E, AURKB, BIRC5, BUB1, CCNB2, CDC20, CDC25C, CDCA3, CDK1, CENPF, CKAP2, CKAP2L, CKS1B, CKS2, GTSE1, HJURP, HMGB2, JPT1, KIF11, KIF20B, KIF2C, MKI67, NCAPD2, NDC80, NUF2, NUSAP1, PIMREG, RANGAP1, SMC4, TACC3, TMPO, TOP2A, TPX2, TTK, TUBB4B, UBE2C

Column: sciadv.adl4913_sm.pdf-6-CASP8AP2
Genes (6): BRIP1, CHAF1B, CLSPN, E2F8, POLA1, USP1

Column: sciadv.adl4913_sm.pdf-6-DLGAP5
Genes (17): ANLN, AURKA, CBX5, CDCA2, CDCA8, CENPA, CENPE, CKAP5, CTCF, ECT2, G2E3, GAS2L3, HMMR, KIF23, LBR, NEK2, PSRC1
